Source: Rummagene, which extracts columns of genes from supplementary tables. Genes are given as human symbols even where the study used another organism, and not in the table's order.

Genes (2066): A2M, AAK1, AAMDC, ABCA2, ABCC5, ABCC9, ABCD3, ABCD4, ABHD2, ABLIM1, ABR, ABT1, ABTB2, ACAA2, ACADM, ACADVL, ACAT1, ACBD5, ACKR3, ACLY, ACO1, ACO2, ACOT2, ACSL1, ACSL3, ACSS2, ACTA1, ACTA2, ACTB, ACTC1, ACTG1, ACTN1, ACTN2, ACTN4, ACTR1A, ACTR2, ACTR3, ACTR8, ACVRL1, ADAM19, ADAM23, ADAM9, ADAMTS12, ADAMTS9, ADAR, ADCY5, ADCY6, ADD1, ADD3, ADGRA2, ADGRF5, ADGRL2, ADH5, ADI1, ADIPOR1, ADIPOR2, ADPRHL1, ADRB1, ADSL, AFDN, AFF1, AFF4, AFG3L2, AGFG1, AGK, AGL, AGT, AHNAK, AHR, AIFM1, AIG1, AIMP2, AKAP11, AKAP13, AKAP6, AKAP8, AKAP9, AKT1, ALAS1, ALDH1L1, ALDH2, ALDH5A1, ALDH6A1, ALDH9A1, ALDOA, ALDOC, ALPK3, AMOTL1, AMOTL2, ANK2, ANK3, ANKFY1, ANKMY2, ANKRD1, ANKRD2, ANKRD30BL, ANKRD46, ANKRD52, ANO5, ANP32A, ANP32E, ANXA11, ANXA5, ANXA6, ANXA7, AOPEP, AP1G1, AP2A2, AP2B1, AP3D1, APAF1, APBB1, APEH, APLNR, APLP2, APOBEC2, APOD, APOL2, APP, APPL1, AQP1, AQP7, ARCN1, ARF1, ARF4, ARF6, ARFGEF1, ARFGEF2, ARHGAP1, ARHGAP10, ARHGAP26, ARHGAP35, ARHGAP5, ARHGDIA, ARHGEF12, ARHGEF17, ARID1A, ARID2, ARID5B, ARIH1, ARIH2, ARL10, ARL6IP5, ARMCX3, ARMH3, ARPC1A, ARPC2, ARPC5, ARPP19, ARRDC4, ART3, ASAH1, ASB2, ASCC3, ASPH, ASPN, ASXL1, ATAD1, ATAD2B, ATF4, ATF6B, ATF7IP, ATMIN, ATOSA, ATP11B, ATP13A3, ATP1A1, ATP1A2, ATP1A3, ATP1B1, ATP2A2, ATP2B4, ATP5F1A, ATP5F1B, ATP5F1C, ATP5F1D, ATP5F1E, ATP5IF1, ATP5MC1, ATP5MC2, ATP5MC3, ATP5MG, ATP5MJ, ATP5MK, ATP5PO, ATP6AP2, ATP6V0A1, ATP6V0E1, ATP6V1C1, ATP6V1D, ATP6V1H, ATP8A2, ATPAF1, ATRN, ATXN10, ATXN2L, AUH, AZIN1, B2M, B3GALT2, B3GNT2, B4GALT1, B4GAT1, BACH1, BAG2, BAG3, BAZ1B, BBS9, BCAM, BCL7B, BEX3, BICD1, BLCAP, BMP2K, BMPER, BMPR1A, BMPR2, BNIP2, BNIP3, BNIP3L, BPNT2, BRD4, BRWD1, BSG, BTBD1, BTBD3, BTG2, BTRC, BZW1, BZW2, C14orf180, C16orf95, C18orf32, C1QC, C1R, C1RL, C2orf76, C3, C5orf15, C7, CAB39, CACNA1C, CACNA1D, CACNA2D1, CACNA2D3, CACTIN, CADM1, CALD1, CALM1, CALM2, CALM3, CALR, CALU, CAMK2D, CAMTA1, CAND1, CANX, CAP1, CAP2, CAPN2, CAPN7, CAPNS1, CAPRIN1, CAPZA2, CAPZB, CARD10, CASQ2, CAST, CAT, CAV1, CAV2, CAVIN1, CAVIN2, CAVIN4, CBFB, CCDC141, CCDC47, CCDC80, CCDC91, CCL2, CCN2, CCNB1IP1, CCND1, CCND2, CCNT1, CCNT2, CCSER2, CCT2, CCT4, CCT5, CCT8, CD151, CD164, CD34, CD36, CD46, CD47, CD55, CD59, CD63, CD74, CD81, CD9, CD93, CDC37L1, CDC42BPA, CDC42EP3, CDC50A, CDC73, CDH11, CDH13, CDH2, CDH5, CDIN1, CDK12, CDK18, CDKN1A, CDKN1B, CDS2, CEBPZ, CELF1, CELF2, CEP72, CFH, CFL1, CFL2, CFLAR, CHAMP1, CHCHD10, CHD4, CHD9, CHLSN, CHMP1A, CHSY3, CILP, CISD1, CITED2, CKAP4, CKB, CKM, CKMT2, CLASP1, CLCN3, CLEC14A, CLGN, CLIC4, CLIP1, CLK1, CLNS1A, CLPX, CLTA, CLTC, CLU, CLUH, CMPK1, CMTM8, CMYA5, CNBP, CNN1, CNN2, CNN3, CNOT11, CNOT4, CNTNAP2, COA1, COL12A1, COL15A1, COL1A1, COL1A2, COL21A1, COL24A1, COL27A1, COL3A1, COL4A1, COL4A2, COL5A2, COL5A3, COL6A1, COL6A2, COL6A3, COL8A1, COP1, COPA, COPB2, COPG1, COPS2, COPS3, COPS4, COPS8, COQ10B, COQ9, CORO1C, COX14, COX17, COX4I1, COX5A, COX5B, COX6B1, COX6C, COX7A1, COX7A2, COX7A2L, COX7B, COX7C, COXFA4, CPAMD8, CPD, CPEB3, CPEB4, CPED1, CPNE3, CPQ, CPVL, CRADD, CREB5, CREBRF, CRIM1, CRIP2, CRKL, CRY2, CRYAB, CRYM, CRYZ, CS, CSDE1, CSMD2, CSRP3, CST3, CTDP1, CTIF, CTNNA1, CTNNA3, CTNNAL1, CTNNB1, CTNND1, CTSA, CTSB, CTSD, CTSL, CUL5, CXADR, CXCL12, CXXC5, CYB5R3, CYBRD1, CYC1, CYCS, CYP1B1, CYP2J2, CYP4X1, CYRIB, DAAM1, DAD1, DAG1, DAGLB, DAPK3, DARS2, DAZAP2, DBI, DCBLD2, DCN, DCTN5, DCUN1D1, DCUN1D2, DCUN1D4, DDAH1, DDB1, DDI2, DDOST, DDR2, DDX17, DDX18, DDX24, DDX42, DDX5, DDX6, DECR1, DEDD2, DEGS1, DELE1, DES, DESI2, DGAT2, DGKB, DGKD, DGKI, DGLUCY, DGUOK, DHFR, DHPS, DHX15, DHX32, DHX9, DICER1, DIMT1, DIO2, DIP2C, DKK2, DKK3, DLAT, DLC1, DLD, DLG2, DLGAP4, DLL1, DLST, DMD, DNAAF9, DNAJA1, DNAJA3, DNAJB11, DNAJB14, DNAJB4, DNAJB5, DNAJB9, DNAJC10, DNAJC13, DNAJC15, DNHD1, DNM1L, DNM3, DOCK9, DPP10, DPY19L1, DPY19L2, DPYSL2, DPYSL3, DSCAML1, DSG2, DSP, DST, DSTN, DUSP1, DUSP3, DUSP8, DYNC1H1, DYNC1LI2, DYNC2I1, DYNLL2, DYNLT1, DYRK1A, DYRK2, DYSF, ECHS1, ECI1, ECPAS, EDF1, EDIL3, EEF1A2, EEF2, EEIG1, EFCAB11, EFEMP1, EFL1, EFR3A, EGLN3, EGR1, EID1, EIF1, EIF1AX, EIF1AY, EIF1B, EIF2B5, EIF2S3, EIF3A, EIF3G, EIF3I, EIF3K, EIF3L, EIF4A2, EIF4EBP2, EIF4G1, EIF4G2, EIF4H, EIF5, EIF5A, EIF5B, ELAC2, ELAVL1, ELF1, ELN, ELOVL5, EMCN, EMP2, ENG, ENO1, ENO3, ENPP4, EOGT, EPAS1, EPC1, EPDR1, EPG5, EPHA2, EPHA3, EPHA6, EPHX1, EPRS1, EPS15, EPS8, ERBB4, ERC1, ERGIC1, ESYT2, ETF1, ETFA, ETFDH, ETS1, ETS2, EXOC1, EXOC4, EXOC6B, EYA4, EZR, F2R, F3, FABP3, FABP4, FAM110B, FAM120A, FAM135A, FAM177A1, FAM222B, FASTKD1, FAT1, FBLN1, FBLN5, FBN1, FBXO3, FBXO32, FBXO34, FBXO40, FBXW11, FCHO2, FCHSD2, FEM1B, FEM1C, FERMT2, FGD6, FGF1, FGF12, FH, FHIP2A, FHL1, FHL2, FHOD3, FIGN, FILIP1, FILIP1L, FITM1, FITM2, FLII, FLNA, FLNC, FLT1, FMC1, FMN1, FMO5, FMOD, FN1, FN3K, FNDC3A, FNDC3B, FNIP2, FOS, FOXP1, FOXP2, FRZB, FSTL1, FTH1, FTL, FUBP1, FUBP3, FUCA1, FUCA2, FUS, FXR1, FXYD2, FYCO1, FYTTD1, FZD4, FZD8, G3BP1, G3BP2, GAB1, GAB3, GABARAPL1, GALNT1, GANAB, GAPDH, GAREM1, GARS1, GASK1B, GATA4, GATA6, GATM, GBA2, GBE1, GCLC, GCNT2, GDI1, GDI2, GEM, GFM1, GFM2, GFOD1, GFRA1, GHITM, GIGYF2, GIPC2, GJA1, GJA3, GLP1R, GLRX3, GLS, GLUD1, GLUL, GLYR1, GMFB, GNA12, GNAI2, GNAS, GNB1, GNG12, GNG5, GNL2, GNPTAB, GNS, GOLGA3, GOLGA4, GOLGA5, GOLIM4, GORASP2, GOT1, GOT2, GPAT3, GPD1L, GPHN, GPI, GPNMB, GPRC5B, GPX3, GRB10, GRIA3, GRID1, GRID2, GRIK3, GRIN2B, GRINA, GRM1, GRM7, GRPEL1, GRSF1, GSK3B, GSKIP, GSN, GSPT1, GSTCD, GSTO1, GSTP1, GTF2B, GTF2F2, GUCY1A1, GYG1, GYS1, H1-10, H1-2, H2AZ2, H2BC21, H3-3B, HACD1, HADH, HADHA, HADHB, HAGH, HAND2, HARS1, HBEGF, HBP1, HBS1L, HDAC2, HDAC5, HDAC8, HDHD5, HDLBP, HEATR3, HECA, HECTD1, HEG1, HERC1, HERC3, HEXA, HIC1, HIGD1A, HIGD2A, HIPK1, HIPK2, HIPK3, HIVEP1, HK1, HLA-A, HLA-B, HLA-DRA, HLA-E, HLTF, HMBOX1, HMGB2, HNRNPA0, HNRNPA2B1, HNRNPDL, HNRNPH1, HNRNPH2, HNRNPH3, HNRNPK, HNRNPL, HNRNPU, HOMER1, HOOK2, HOOK3, HPCAL1, HRC, HSBP1, HSD17B4, HSDL2, HSP90AA1, HSP90AB1, HSP90B1, HSPA1A, HSPA4, HSPA5, HSPA8, HSPA9, HSPB1, HSPB6, HSPB7, HSPB8, HSPG2, HSPH1, HTRA3, HUWE1, HYOU1, IARS2, IBTK, IDH2, IER3, IFI16, IFI44L, IFITM3, IGF1, IGF1R, IGF2, IGF2R, IGFBP3, IGFBP5, IGFBP7, IL6ST, ILK, IMMT, IMPA1, INPP4B, INPP5A, INS-IGF2, INSC, INSR, IPO5, IPO7, IREB2, IRF2BP2, IRS2, ISCU, ISLR, ISOC1, ITFG1, ITGA1, ITGA3, ITGA5, ITGA7, ITGAV, ITGB1, ITGB1BP2, ITM2B, ITM2C, ITPR1, IVNS1ABP, JAG1, JAK2, JAZF1, JCAD, JPH2, JUN, JUNB, JUND, JUP, KALRN, KANK1, KANSL2, KAT8, KBTBD2, KCNIP4, KCNK1, KCNQ3, KCTD12, KDELR2, KDM3A, KDM4A, KDM4C, KHDC4, KHDRBS1, KIAA0232, KIDINS220, KIF13A, KIF1B, KIF5B, KIFAP3, KIFBP, KLC1, KLF2, KLF9, KLHDC2, KLHL24, KLHL31, KLHL7, KMT2C, KPNA3, KPNA4, KPNA6, KPNB1, KSR2, KTN1, LAD1, LAMA2, LAMA4, LAMB1, LAMB2, LAMC1, LAMTOR1, LAP3, LAPTM4A, LAPTM4B, LARGE1, LARP1, LARP4, LATS1, LBH, LCLAT1, LCMT1, LCOR, LDB2, LDB3, LDHB, LETM1, LGALS1, LGALS3, LGALS3BP, LGALS8, LHFPL2, LHFPL6, LIFR, LIMCH1, LIMS2, LIN7A, LIN7C, LMNA, LMO7, LMOD2, LMOD3, LMTK2, LNPEP, LPL, LPP, LRCH1, LRIG1, LRIG3, LRP1, LRP1B, LRP5, LRPPRC, LRRC2, LRRC28, LRRC49, LSM14A, LSM14B, LTBP1, LTBP2, LTBP4, LUC7L2, LUC7L3, LUM, LURAP1L, LYPLAL1, MACF1, MACROD2, MACROH2A1, MACROH2A2, MAEA, MAGED2, MAGI2, MAGT1, MAN1A2, MAN2A1, MAOA, MAP1A, MAP1B, MAP2K4, MAP3K2, MAP3K20, MAP4, MAP4K3, MAPK1, MAPKAP1, MAPKAPK2, MAPKAPK3, MAPRE2, MARCHF1, MARCHF5, MARCHF6, MARCHF7, MARF1, MARK3, MARK4, MASP1, MAST2, MAST4, MAT2A, MAT2B, MATR3, MAX, MB, MBD2, MBNL1, MBNL2, MCAM, MCCC1, MCCC2, MCF2L, MCFD2, MCL1, MCM3, MCM9, MDH1, MDH2, MED12L, MED13, MED14, MED23, MED26, MEF2A, MEF2D, MEOX2, MESD, METAP2, METTL17, MEX3C, MFGE8, MFN2, MGAT4B, MGAT5, MGLL, MGP, MGST3, MIA3, MICAL2, MICU1, MID1, MIDN, MIGA1, MIMS2, MINDY2, MITF, MKNK2, MLEC, MLIP, MLLT10, MLYCD, MMADHC, MMP2, MMUT, MOAP1, MOB1A, MOB2, MORF4L2, MPC1, MPC2, MPHOSPH8, MPRIP, MRAS, MRC2, MRFAP1, MRPL15, MRPL19, MRPL3, MRPL32, MRPL35, MRPS23, MRPS27, MRPS35, MRPS7, MRTFB, MSI2, MSN, MSRB3, MTDH, MTFR1L, MTNAP1, MTPN, MTURN, MTUS1, MTX2, MXD4, MXRA7, MYADM, MYBPC3, MYDGF, MYH10, MYH11, MYH6, MYH7, MYH7B, MYH9, MYL12A, MYL12B, MYL2, MYL3, MYL4, MYL6, MYL7, MYL9, MYLK, MYLK3, MYO18A, MYO18B, MYO1C, MYOCD, MYOM1, MYOM2, MYOM3, MYOZ2, MYPN, MYRIP, MYZAP, NAA35, NAALADL2, NACA, NAMPT, NAP1L1, NAP1L4, NARS1, NAV1, NBEA, NCAM1, NCEH1, NCK2, NCKAP1, NCOA2, NCOA7, NCOR1, NCOR2, NDFIP1, NDFIP2, NDN, NDRG1, NDRG2, NDRG4, NDUFA1, NDUFA10, NDUFA12, NDUFA5, NDUFA6, NDUFA8, NDUFAB1, NDUFAF3, NDUFB2, NDUFB3, NDUFB4, NDUFB5, NDUFB6, NDUFB9, NDUFS1, NDUFS2, NDUFS3, NDUFS6, NDUFS8, NDUFV1, NDUFV2, NDUFV3, NEBL, NEDD4L, NEDD9, NEK7, NES, NET1, NEXN, NF1, NFAT5, NFE2L1, NFE2L2, NFIA, NFIB, NFIC, NFX1, NHLRC2, NIBAN1, NID1, NID2, NIPSNAP2, NIPSNAP3B, NMRK2, NMT1, NNT, NOAZFP, NOL4L, NOP56, NOTCH3, NPC2, NPEPPS, NPLOC4, NPPA, NPPB, NPTN, NR3C1, NR4A1, NRAP, NRARP, NRP1, NTM, NTN4, NUAK1, NUCB1, NUCKS1, NUCLEOLIN, NUP155, NUP214, NUP58, OAZ1, OBSCN, OCIAD1, ODC1, OGDH, OGN, OGT, OPA1, ORC2, OS9, OSBP, OSBPL10, OSBPL1A, OSBPL8, OSBPL9, OST4, OTUD1, OTUD4, OXA1L, OXCT1, PABPC1, PAFAH1B1, PAFAH1B2, PAIP2, PAIP2B, PALLD, PALMD, PALS1, PALS2, PAM, PANK3, PAPPA, PARK7, PARM1, PARN, PARP1, PARP14, PATJ, PBX2, PCBD2, PCBP1, PCBP2, PCBP3, PCCA, PCCB, PCDH1, PCDH7, PCGF5, PCGF6, PCM1, PCMTD1, PCNX1, PCSK2, PCYOX1, PDCD10, PDCD4, PDCD6IP, PDCD7, PDE10A, PDE12, PDE1C, PDE3A, PDE4DIP, PDE7A, PDGFRB, PDHA1, PDHB, PDHX, PDIA6, PDK1, PDK2, PDK3, PDK4, PDLIM1, PDLIM3, PDLIM5, PDP1, PDS5B, PDZD2, PEA15, PEAK1, PEBP1, PER1, PERM1, PFKFB2, PFKM, PFKP, PFN1, PGAM2, PGAP4, PGM1, PGM5, PGRMC2, PHACTR1, PHAX, PHB1, PHC3, PHF10, PHF20L1, PHF8, PHKA1, PHKB, PHLDB2, PHTF2, PIAS1, PIAS2, PICALM, PID1, PIK3CB, PIK3R1, PIK3R4, PIKFYVE, PINK1, PITPNB, PITPNC1, PITRM1, PJA2, PKD2, PKIA, PKM, PKP2, PLAA, PLCB1, PLCE1, PLCL1, PLCXD2, PLCXD3, PLEC, PLEKHA1, PLEKHA5, PLIN2, PLIN4, PLK2, PLN, PLPP1, PLPP3, PLS3, PLTP, PLXNB2, PMP22, PMPCA, PMPCB, PNISR, PNPLA2, PNPLA8, PNRC1, PNRC2, PODXL, POLR2C, POLR2L, POLR2M, POLR3E, POPDC2, POR, POSTN, POT1, POU2F1, POU2F2, PPARGC1A, PPFIA1, PPFIBP1, PPIA, PPIB, PPID, PPIG, PPIP5K2, PPM1A, PPM1H, PPM1K, PPP1CB, PPP1CC, PPP1R12A, PPP1R12B, PPP1R14C, PPP1R15B, PPP1R3A, PPP1R3C, PPP2CA, PPP2CB, PPP2R1A, PPP2R1B, PPP2R2B, PPP2R5A, PPP2R5C, PPP3CB, PPP4R2, PPP4R3A, PPP6R3, PPTC7, PRDM10, PRDM16, PRDX1, PRDX5, PRELP, PREPL, PRKAA1, PRKAA2, PRKACA, PRKAG2, PRKAR1A, PRKAR2B, PRKCE, PRKCSH, PRKDC, PRKG1, PRNP, PROS1, PROX1, PRPF40B, PRPF8, PRR14L, PRUNE2, PSAP, PSEN2, PSMA3, PSMB1, PSMB2, PSMB4, PSMB5, PSMB7, PSMB8, PSMC2, PSMD11, PSMD8, PSME3, PSMF1, PTBP1, PTCD3, PTDSS2, PTGDS, PTGFRN, PTGIS, PTK2B, PTMS, PTN, PTPA, PTPN21, PTPN3, PTPN4, PTPRJ, PTPRM, PTPRN2, PTTG1IP, PUM1, PUM2, PURA, PXDNL, PXN, PXYLP1, PYGB, PYURF, QKI, RAB11A, RAB11B, RAB12, RAB14, RAB1A, RAB1B, RAB21, RAB23, RAB2A, RAB33B, RAB3D, RAB3GAP1, RAB5B, RAB7A, RABGAP1L, RAC1, RACK1, RADIL, RAI1, RALGAPA2, RAMP1, RAN, RANBP2, RAPGEF2, RARB, RASA1, RASAL2, RASGEF1B, RASGRP3, RASSF3, RASSF8, RB1, RB1CC1, RBBP6, RBBP7, RBFOX2, RBL2, RBM20, RBM24, RBM38, RBMX, RBPMS, RBPMS2, RC3H2, RCAN2, RCN2, RCOR1, RDX, REEP3, REEP5, RELN, REPS1, REST, RETREG1, REXO2, RFTN1, RGL1, RGMA, RGS3, RGS5, RHOA, RHOB, RHOBTB1, RHOBTB3, RHOQ, RHOT1, RICTOR, RIMOC1, RIOK3, RMDN1, RMND5A, RNASE1, RNF114, RNF122, RNF14, RNF149, RNF185, RNF220, RNF24, RNGTT, RO60, ROR1, RPA2, RPL11, RPL13, RPL17-C18orf32, RPL23, RPL27A, RPL3, RPL30, RPL3L, RPN1, RPN2, RPS12, RPS14, RPS20, RPS4X, RPS6KA2, RPS6KB1, RPS8, RRAGA, RRAGD, RRBP1, RSRP1, RTCB, RTN4, RUNX1, RWDD1, RYR2, S100A1, S100A10, S100A6, S1PR1, SACS, SAMD4A, SAMD8, SAP18, SAR1A, SAR1B, SARAF, SBDS, SCAF11, SCAMP1, SCAPER, SCARA5, SCARB1, SCARF2, SCFD1, SCHIP1, SCN2B, SCN5A, SCN7A, SCOC, SDC2, SDCBP, SDHA, SDHB, SDHC, SEC16A, SEC23A, SEC24B, SEC24C, SEC31A, SEC31B, SEC62, SECISBP2L, SELENOP, SELENOT, SEMA3C, SEMA4C, SEMA5A, SENP2, SEPTIN11, SEPTIN2, SEPTIN7, SEPTIN9, SERBP1, SERINC1, SERINC3, SERPINB1, SERPINB6, SERPINE2, SERPINF1, SESN1, SF3B1, SF3B3, SFRP1, SFXN1, SGCA, SGCB, SGCD, SGCG, SGK3, SGMS2, SGPL1, SH2B3, SH3D19, SH3PXD2A, SH3RF3, SH3TC2, SHANK2, SHANK3, SHOC2, SIAE, SIAH2, SIPA1L3, SKA2, SKIL, SKP1, SLAIN2, SLC11A2, SLC12A4, SLC16A1, SLC16A7, SLC16A9, SLC19A2, SLC20A2, SLC25A12, SLC25A3, SLC25A30, SLC25A36, SLC25A4, SLC25A43, SLC25A5, SLC27A6, SLC29A1, SLC2A4, SLC30A1, SLC30A9, SLC38A1, SLC38A2, SLC38A7, SLC39A11, SLC39A14, SLC40A1, SLC41A1, SLC44A2, SLC49A4, SLC4A3, SLC5A1, SLC6A6, SLC71A1, SLC8A1, SLC9A9, SLCO5A1, SLIT2, SLK, SLMAP, SLX4IP, SMAD1, SMAD2, SMAD5, SMAD6, SMAD9, SMARCA1, SMARCA2, SMARCA4, SMARCA5, SMC1A, SMOC2, SMPX, SMU1, SMURF2, SMYD1, SMYD2, SNAPC3, SNAPIN, SND1, SNN, SNRK, SNRNP200, SNRPC, SNTA1, SNU13, SNX19, SNX2, SNX5, SNX9, SOD1, SON, SORBS1, SORBS2, SORCS2, SORCS3, SORT1, SOS2, SOX18, SP110, SP4, SPAG9, SPARC, SPARCL1, SPATA20, SPCS3, SPDYA, SPG7, SPHKAP, SPIN1, SPOCK1, SPOCK3, SPOPL, SPPL2A, SPPL3, SPRED1, SPRY1, SPTAN1, SPTBN1, SQSTM1, SREBF1, SRGN, SRL, SRPX, SRRM2, SRRM4, SRSF1, SRSF5, SRXN1, SS18, SSBP2, SSR1, ST3GAL1, STAG2, STARD13, STARD7, STAT3, STAU1, STK38L, STOM, STRN, STRN3, SUB1, SUCLA2, SUCLG1, SUCO, SUFU, SUMO3, SUN1, SVIL, SYDE2, SYNE2, SYNJ2BP-COX16, SYNM, SYNPO, SYNPO2, SYNPO2L, SYPL1, TAB2, TACC2, TAF1D, TAF7, TAFA5, TAGLN, TANC1, TAOK1, TARDBP, TARS1, TASOR2, TAX1BP1, TBC1D4, TBC1D8, TBL1XR1, TBX20, TCAF1, TCAP, TCF25, TCF4, TCF7L1, TCP1, TCP11L2, TECPR2, TECR, TECRL, TENM2, TENT5A, TEX2, TEX36, TFG, TGFBR2, TGIF1, TGM2, TGOLN2, THADA, THBD, THBS1, THBS4, THOC1, THRAP3, TIMP2, TIMP3, TINAGL1, TJP1, TLCD4, TLCD4-RWDD3, TLE5, TLL2, TLN1, TLN2, TLR4, TM4SF1, TM9SF2, TM9SF3, TMBIM6, TMED10, TMED5, TMEM120A, TMEM123, TMEM143, TMEM167A, TMEM182, TMEM245, TMEM248, TMEM258, TMEM47, TMEM65, TMEM70, TMEM94, TMLHE, TMOD1, TMT1A, TMX2, TNFAIP1, TNFRSF11B, TNKS2, TNNC1, TNNI3, TNNT2, TNPO1, TNRC6A, TNRC6B, TNRC6C, TNS1, TNS3, TNXB, TOB1, TOB2, TOM1, TOM1L2, TOMM7, TOMM70, TOR1AIP2, TP53INP1, TP53INP2, TPM1, TPM2, TPP1, TRAK1, TRAK2, TRAM1, TRAPPC9, TRDN, TRIB1, TRIM23, TRIM44, TRIM54, TRIM63, TRIP12, TRPS1, TSC2, TSC22D1, TSC22D2, TSEN15, TSPAN12, TSPAN3, TSPAN5, TSPAN9, TSPEAR, TSPYL1, TTN, TUBA4A, TUBB, TUBB4B, TUSC2, TUSC3, TWSG1, TXLNB, TXNL1, TXNRD1, U2AF1, UBA1, UBA2, UBAC1, UBB, UBC, UBE2B, UBE2D1, UBE2D2, UBE2G1, UBE2H, UBE2K, UBE2O, UBE2R2, UBE2V2, UBE4A, UBL3, UBN2, UBQLN2, UBR3, UGCG, UGP2, UHMK1, UNC45B, UNC50, UNC5B, UNC80, UQCC1, UQCRB, UQCRC1, UQCRC2, UQCRH, USO1, USP11, USP13, USP15, USP2, USP22, USP28, USP46, USP47, USP53, USP9X, UTRN, VAMP2, VAMP3, VAPA, VAV2, VCL, VCP, VDAC1, VDAC2, VDAC3, VGLL4, VIM, VIRMA, VLDLR, VMP1, VPS13A, VPS13C, VWA8, VWF, WAC, WARS1, WBP2, WDR1, WDR27, WDR37, WDR74, WIPI1, WNK1, WNK2, WSB1, WSB2, WWC3, XIRP1, XIRP2, XPNPEP3, XPO1, XPO4, XPO7, XPR1, XRCC5, XRCC6, XRN1, YAP1, YBX3, YLPM1, YME1L1, YOD1, YTHDF1, YTHDF3, YWHAB, YWHAE, YWHAG, YWHAQ, ZBTB18, ZBTB20, ZBTB38, ZBTB43, ZBTB47, ZCCHC14, ZEB1, ZEB2, ZFAND3, ZFAND5, ZFAND6, ZFHX3, ZFP36, ZFP36L1, ZFP36L2, ZFR, ZMYND11, ZNF106, ZNF385B, ZNF462, ZNF512B, ZNF532, ZNF622, ZNF644, ZNF710, ZNF91, ZYG11B, ZYX
Column: supp_gkw640_nar-01541-h-2016-File009.xlsx-Table_S4_Cluster_sumamry-Unnamed_14
Caption: SUPPLEMENTARY DATA

Paper: PMC5009757 (part 2 of 4)
